Paper: PMC11831233 (part 20 of 20)
Gene lists read by software from the paper's tables and supplementary files (Rummagene). Names were converted to human gene symbols, whatever the organism studied; row order is not kept.

Column: NIHMS2052781-supplement-7.xlsx-22Rv1_CDS_732_QII_genes-22Rv1_CDS_QII_genes
Genes (725): FAIM, KPNA1, GOLGA5, EPHA3, NRDE2, MTPAP, RANBP6, TMEM131L, ADAR, ZNF714, YWHAE, MAK16, CTNNBL1, CDKL3, ORC6, SMYD3, ASXL2, SRPK2, VIRMA, ZNF280D, CEP63, GPATCH1, TFDP2, ZNF7, RESF1, TRIP12, GPATCH2, CLPX, PARD3, CIRSR, HLTF, FMR1, CDK11A, ASPH, ZCCHC10, SYK, PINX1, CCT4, RYK, ZKSCAN5, CSE1L, EXOC5, TSHZ1, BLOC1S6, EXOSC10, SESN3, DDX19A, RAB3GAP2, SLC23A2, PHF14, FGFR1OP2, ESF1, PKP4, NBAS, YES1, PPP4R3A, DENR, ZNF43, HJURP, SLF2, TTC21B, MED1, OTUD7B, FGD4, NSUN6, POLR1A, TRIM33, VBP1, UBN1, NBPF20, ZMYM6, LSM14B, INO80, SRGAP2, ACTR3, RLF, MDN1, NOL11, SUPT20H, DIDO1, ARCN1, CHD4, PAK2, SYT4, FNBP1, HNRNPA2B1, CAMSAP1, ABCF1, ADD1, TRIM4, GOLIM4, UFL1, MRPS18C, DDX24, ZNF100, ERC1, ZNF273, CCT2, NRBF2, BRD4, PPP2R5A, ATN1, ZNF326, TIPRL, CASK, RTTN, COBL, ELOA, ARB2A, ZNF181, DCAF8, LSM3, ZNF286A, CWF19L2, DENND1B, TGS1, CPSF3, HNRNPM, HNRNPC, DNAI4, MYRIP, GRIPAP1, MAZ, DHX38, SMNDC1, TRAPPC10, GPBP1, PDE3B, ZCCHC4, TANK, RO60, PPP1R7, MIDEAS, ZNF107, DGKE, RPRD2, LAP3, EHMT1, CMTR1, XRN1, TOR1AIP2, SZRD1, TRMT10C, MTOR, MAP3K5, THAP2, KIF5C, NELFE, BICD1, ZHX1, TRMT13, AGL, ZFP14, LACTB2, MTNAP1, HNRNPDL, MPPE1, DSTN, PPHLN1, RBIS, DUS1L, SNAPC4, TLN1, TOP2A, MAP4K4, AGPAT3, MICAL3, CSNK1G3, NBPF11, ETAA1, TAB2, PER2, EIF2B3, PTPRA, TNRC6B, TERF2, AKAP10, RGS12, CFAP263, CEP192, DDX52, RNF216, ACSL3, CCZ1, ORC5, MACF1, PXK, CASC3, PHRF1, ZFR, NPM1, EPB41, CPNE8, CHCHD4, ATP5F1E, NUP153, CMSS1, ZMYND11, JADE3, TMTC4, CKAP2L, DDX17, NUP50, UTP6, ENY2, CEP85L, SNRPF, LSG1, EP400, DCLRE1A, HSP90AB1, NF1, CEP15, C12orf43, RTF1, ERP29, ARL6IP1, SF3A3, QSER1, PCLAF, SLCO5A1, SP1, CHSY1, KDM1A, KIF9, AHCTF1, POLR2K, KPNA4, ZNF512B, JPH1, WDR48, VCPIP1, ZNF440, SP110, SRP19, PCF11, CDCP1, NUP133, FAF2, EHBP1, BTG3, ZNF618, C8orf33, DYNC1H1, MYO5A, ETV3, HERC1, SUCO, GPBP1L1, PARN, ABRAXAS2, WDR3, RABL6, HDIP1, FAM162A, CEP104, XRCC6, STK3, CCNL1, PAIP2, MFAP1, TSPYL2, HAUS1, EPC2, SCNM1, DMTF1, RAB2A, CALD1, H1-0, HTT, YWHAB, RFXAP, PTN, TAF1B, HSPH1, PRKAR2A, TUT4, NCAPD2, SUCLG1, NAPRT, DIS3, NSD3, LRRC47, POU2F1, PLXND1, KIDINS220, MRPL47, NAA60, RBM19, OSBPL1A, ARPC5L, VAV3, ALPK3, SPC25, MRPL20, DDX20, PAPSS1, NAP1L1, ARHGAP21, ENOX1, MXD1, PPFIBP1, STK38, HADHA, AGAP6, STT3B, PPP1R15A, SNRK, CDC123, ABL1, SDCCAG8, PRCC, BCDIN3D, ARHGAP35, PDCD7, COX4I1, SFSWAP, WDR33, PACS1, ZNF675, CDC27, ATG12, GPATCH2L, SANBR, ENSA, NSUN2, RANBP1, BAG4, KDM3B, CSTF3, ZC3H18, MRPL35, BCL7A, PAK1, ROCK1, CEP97, ZCCHC14, CCDC30, ARIH2, TPX2, DTX4, ZNF320, C1orf52, POC5, RCAN3, CTTNBP2NL, PSMA3, FCF1, TBC1D5, ZNF281, GOLGA4, RIMS2, DMXL1, GOLGA1, LUZP1, TOMM70, KIFAP3, TRMT6, SURF6, CCT8, ORC2, LETM1, SMARCA4, PTTG1IP, BIRC5, THOC1, EIF4G2, NRIP1, CLASP1, PRPF38B, SOD1, MSL1, RBBP5, PSMD4, BMP2K, METTL16, LYRM1, HNRNPAB, MARK2, UBXN2A, TRPS1, BAZ1B, POLR3D, BRD3, UBE4A, IRAK1, STIP1, TRIO, MEF2A, MYO10, KANSL3, NDUFA5, RAB8A, PDCL3, UTP23, TFAM, CHAMP1, ZNF322, DDX42, SEC11C, ANP32A, AKAP8L, SRRM2, SNRPC, MDK, NSMCE2, FAM117B, ZNF800, RALGAPA1, USP16, ATXN2, CFL2, COG2, THAP12, LRRFIP2, CALM3, PAK1IP1, GUF1, UBN2, ARHGEF11, UBE2Q1, GPALPP1, MARCKS, EZH1, RBM6, CBX3, SAFB, SMURF1, IWS1, CHD2, SYNCRIP, SMARCC1, ANKRD18A, SIPA1L3, ALAS1, JARID2, DDX27, PTCD3, ARHGAP12, SRSF4, HNRNPF, APRT, GSE1, TAF2, TRUB1, RPL23, POM121, HNRNPH3, CMAS, FKBP15, DTWD1, GOLGA8B, RSRC2, ZC4H2, NAP1L4, TOP1, KIF1C, CDK19, SNX4, SDE2, KNOP1, IBTK, MRPS31, YLPM1, SRP14, POLR3F, PDAP1, HOOK3, LPGAT1, NUDC, ILF3, EXTL2, EIF4E, UPF3A, NELFCD, SENP6, DCP2, FAN1, TPR, NEDD4L, VEZT, PTK2, VPS13B, BOD1L1, EIF1AX, PABPC4, FUNDC1, DDX23, KMT5B, GBF1, HPS5, SACS, UBE3B, IFT20, GCN1, PRPF39, ETV1, CEP350, GALNT2, MAD1L1, MIX23, RANBP3, RPAP3, NARS1, ZBTB11, TMA16, CCNB1, WNK1, NOL8, PPP1R10, RSRC1, CLPTM1L, CCDC150, FAM120C, YBEY, NKTR, CDK16, ZNF667, EPHA10, GGCT, SMG6, RRP12, MYCBP, NBPF9, MAP3K4, DNM1L, SMN1, MDM4, EWSR1, LARP4, IGF2R, DAXX, USP24, DNAAF2, GART, DNAJA2, MAPKAP1, CCDC43, CROT, IFRD2, ETF1, CEP164, RRP8, RNPC3, CNOT3, ZNF354A, UBE2Q2, MFN1, BARD1, IGHMBP2, WBP11, MSANTD4, YY1, GNL2, CDYL, METRN, PAPOLA, WWP1, ZNF143, ARHGAP39, DDX18, MINDY2, PBXIP1, AFG3L2, API5, BRD1, FAM13B, CCDC12, LCOR, SMS, CAPRIN2, EPHB2, SETDB2, AMOTL1, EIF2B4, NAV1, RPL32, SLC4A7, ZNF217, TSTD2, UBAP2L, EXPH5, SAP18, POMP, SYAP1, NAMPT, BBS4, PRRC2B, SAP30BP, KDM5B, RNF145, DSEL, FYRD1, SMCHD1, RBM23, ASCC3, PLEKHM2, PNISR, EZR, POM121C, TADA2B, YTHDC1, FZD6, CUL2, THUMPD3, EIF3A, TEX10, PHLPP1, ZNF276, MDM2, CARS2, ELOF1, NFATC2IP, TDG, RAB11FIP1, NBPF15, TNKS, SMURF2, YWHAZ, RBM27, RAD54L2, GTF2I, IFT88, ZKSCAN1, GMPS, COIL, RSBN1, TPM4, BTBD7, MARK3, TSC1, ZFHX4, ZNF92, MKLN1, KPNB1, FAM114A2, SNRPE, ARHGAP6, ATP6V1E1, SETD5, RMP64, CDC37L1, C9orf78, C19orf53, TASOR2, ZNF106, ZNF644, RPS6KC1, ROBO1, U2SURP, CILK1, CHD1L, POMZP3, GOLGA3, ACAA2, ISG20L2, SPRYD7, SOCS6, HNRNPK, ACOX1, NUCLEOLIN, MRPL1, GPN3, RAI14, DYNLL1, BRD8, PFDN4, SCRIB, POLR2B, INCENP, ZRANB2, PKN1, RTF2, RPRD1A, ZMAT2, CKAP5, CDV3, GTF3C3, NAA25, LEO1, IQCE, ATF6, RALBP1, PNRC2, CHMP2B, MSL2, PPP4R2, WDR20, IFT54, PPP1R13B, ARHGEF26, SRCAP, NUMA1, LAMC1, DNAJB4, ZMYM4, KMT2D, YAF2, PRDM15, SH3KBP1, TATDN1, ARFGEF3, CDC42BPA, TRIM24, SECISBP2L, DENND6A, PCMTD1, AFF4, USP33, MAPKAPK2, STIM2, GOLGB1, ERICH1, NKAPD1, RAB14, MAP4K5, DROSHA, CERT1, BICDL1, NFX1, ITSN2, BLTP2, ZNF652, TOPBP1, PRPF6

Column: NIHMS2052781-supplement-7.xlsx-22Rv1_CDS_840_QIII_genes-22Rv1_CDS_QIII_genes
Genes (837): USP12, PSMD1, DTX3L, MYBL1, SBNO1, RSBN1L, NCBP2, GHITM, SUPV3L1, CCDC174, LRRC27, PBK, PCNX1, SPTY2D1, TMEFF2, C3orf62, SENP7, SLC35B3, HERC2, HSPD1, PARP1, MRTFB, PSMD2, AKAP8, URI1, VARS1, CALR, HTATSF1, KRR1, USP14, LUC7L, TRA2A, ASH1L, GMCL1, SPECC1, MED13L, RCN2, SIRT1, SRPK1, POGZ, FAM135A, DCBLD2, ATP5IF1, DHX36, TRNT1, TP53BP1, ZBTB1, TAF13, RAPGEF2, FNBP4, MARVELD2, SHCBP1, DSP, DBF4, MTDH, POLR3B, DHX29, DKC1, C1orf35, MCM4, CHD8, ATRIP, BCCIP, TAF7, SUPT6H, ASRGL1, CCDC77, MTERF3, PYGO1, PRKACA, FAM204A, FAAP20, FRYL, PDRG1, CLMN, ANKLE2, ERI2, SMARCAD1, YTHDC2, SNRPB2, PIAS2, UVRAG, APBB2, HMOX2, ST7L, TERF2IP, EIF3C, ANKS1A, DAP3, PMS2, EIF2S3, HNRNPA3, KPNA6, CHD3, TCF7L2, TRIP4, SMG7, OSBPL8, MED15, HELZ, ISCU, INPP5F, COL7A1, ARGLU1, CETN3, HSPA4, TPRKB, GSAP, ZNF622, SRSF3, R3HCC1L, SART3, TRIQK, CUL1, CCDC137, MYH14, ZMYM5, HAUS6, RNF169, MSANTD2, UQCRB, CSGALNACT2, DYRK4, HEATR5A, RBBP4, SBDS, RND3, WWOX, BRF1, TCP1, CTR9, ANKRD11, TWF1, ARPC2, SNX6, MEIOC, POLR1G, SHOC2, IRAK4, CDC5L, CNOT4, BAG1, RNF111, TBCA, NMT1, DYNC1LI2, CACYBP, RNF113A, USP42, REXO1, RAD21, RSF1, SH3GLB1, ABCC5, ANKRD28, SSX2IP, DOT1L, TTC1, CHD1, GTF2H1, UBR5, N4BP1, SRSF5, SETX, RWDD2B, PPP2R5D, MYBBP1A, PRPF40B, TRMT10B, MYSM1, APLP2, NOP14, SENP1, DCBLD1, INO80D, CPNE3, DNAJC2, FNTA, TLK2, KMT5A, NIPBL, ANGEL2, RBM8A, USP47, VPS26A, C11orf58, OGA, XPC, SKI, PFDN1, TTI1, CUL3, GGPS1, GOLGA2, TDRD3, PIK3R1, DIAPH1, SMIM11, NDC80, GRHL2, CCT3, SLC33A1, KAT6A, DDX10, MIER3, NUP58, ZNF75A, NEDD9, KMT2B, PRDM2, VPS13A, TAGLN2, ERBIN, ACIN1, ZFHX3, R3HDM1, ASNSD1, ZC3H8, ITM2B, ERCC4, MAGED1, MMS22L, POP1, TTC14, UBP1, HMGB3, PHIP, AMOT, SKA3, RBM25, ASPSCR1, FRS2, COX16, OSBPL2, RCOR3, RPS27L, PPID, NEK11, INPP4B, RAB3GAP1, CCDC88C, DNAJB6, MPHOSPH9, CREBBP, TMX3, HIRA, SMAD4, IREB2, ZCCHC9, MTRFR, CCDC7, EPB41L2, ZFP62, TOP2B, CENPT, SENP2, CHMP1B, SELENOK, EVI5, SIN3B, ENOX2, ZFAND6, MYH9, EPRS1, HNRNPU, CEP85, RC3H1, SUZ12, RB1CC1, MLLT3, TP53BP2, BPTF, NUP214, COX19, KRI1, SAT1, POGK, RBM39, TIMM21, TSPYL4, NOP56, C15orf40, MICU2, COG4, SMARCE1, PDHA1, SRSF11, NBEA, AGAP5, MSL3, FAM111A, CHD7, DLG1, DDX54, PPP1R12B, KIF14, EZH2, TMEM237, SPTAN1, SLC4A1AP, PDE4DIP, HEATR6, PDE8A, TANC1, CCNK, UBE3C, NAE1, FSAF1, CENPF, SOS2, ZC3H14, CEP41, PPP1R9A, GEMIN5, ZNHIT6, ERLIN1, TMEM131, NBPF10, NOMO3, HACD3, TBC1D20, EP300, SEC14L1, NUF2, SPA17, SART1, PPT1, FGFR1, MYO9B, MPHOSPH10, DNAJC25, FAM107B, DDX1, STRN3, FLII, LPIN2, TACC3, MRPL58, STX6, SLTM, RAB5A, RPN2, RAB10, MBD4, HDAC2, LRCH3, ANK3, HIPK2, METTL6, TNRC6A, HSPA9, ZXDC, CMC1, COX6C, ZFAND2A, PPM1K, TBX3, SLC39A6, ALCAM, BAZ1A, CNTN4, RERE, PHAX, KDM2A, KIF1B, TTC31, CLTC, PABPC1, LYRM7, APC, PSMA7, MAP4, AGGF1, PRPF3, QRSL1, NOL3, CCDC117, TBC1D32, MATR3, FXR1, B3GNT2, EDEM3, WASHC2C, MRPS25, ATP2B4, SLC25A13, PRPF40A, ARHGAP29, KIF1A, SPAG5, ESRP1, SPAST, NOL10, SMAD5, AR, CEP135, TARDBP, ZNF138, CEP95, PNRC1, CAMKK2, PPA1, RFX5, NDUFV3, GNL3, TRAF3, MTRES1, RBM5, TTLL3, PTPN1, ASAP1, CAMSAP2, NFRKB, RPL24, ECI2, DNTTIP2, NIFK, CEP162, PFDN2, TMEM183A, WDR75, TSR1, NAA16, FRA10AC1, ZMPSTE24, RP9, MCM3AP, PELP1, USP6NL, CNST, ZNF639, SEC31A, CAPRIN1, SNAP29, SNRPD1, DZIP3, HYCC1, EEFSEC, TACC1, CYFIP1, ALDH7A1, INO80B, USF3, MTSS1, RNMT, MCM8, GALNT3, NRDC, EXOC3, SPATA7, KCTD5, PRPF8, DNAJC19, SEC62, NMT2, EAPP, ANKRD49, RYBP, CCT6A, BRIX1, ZBTB35, RPAP2, EIF2B5, PRUNE2, NVL, PSD3, NOC3L, CAPNS1, NBPF1, SUPT5H, SIN3A, RBBP6, UBE2O, PBRM1, SIPA1L2, RANBP2, KRCC1, TTF1, RIOK2, ANKRD12, NBEAL1, MAPDA, SYNRG, GTF2E2, EPC1, ZNF746, TTC3, CFAP44, SEPSECS, PPM1G, ZC3H13, BMS1, PHF2, RGPD8, PSMA4, FSD1L, NPLOC4, DDX31, SPIRE1, TCEA1, PRRC2C, ZFAND5, PGBD2, LUC7L3, NEDD4, SMARCD1, NRP1, TCEA3, CLASRP, NSD1, TXNL1, NUDCD3, UBR4, CGN, USP10, ZFC3H1, MECP2, RRS1, CCT5, SMU1, EDRF1, PHF20, NECTIN3, C1orf116, SUPT16H, KIF3A, DNAJC7, PDCD4, THUMPD1, ATG3, SET, SCYL2, NETO2, ATP5F1C, PTPN2, MYL12A, LTV1, CBX1, DDX5, KIF20A, STEAP1, RIOK1, TYW3, C1D, NSRP1, TUT7, TPD52, TCERG1, PTCH1, SPATA17, PPP1R12A, PDIA3, NBPF12, ILF2, TYW1, PON2, ACADM, GON4L, TBC1D1, AGFG1, PSMD12, RWDD4, LETMD1, KHDRBS1, JMY, MRPL33, HUWE1, SRP68, NOPCHAP1, PNN, ING3, CPE, NUFIP1, GRK2, SNX1, ERCC5, MEAF6, GLO1, DLG3, UROS, UBE2E2, DCAF1, R3HDM2, RXYLT1, PSMD6, HNRNPD, EML4, DYNC1LI1, NIN, PMFBP1, SNX2, SMKR1, GRPEL1, BRAP, BASP1, SFPQ, LATS1, REXO4, HNRNPA0, ZNF721, SYF2, ALKBH2, DNAJB11, PARD3B, UTP18, CALM1, RRP15, TIMM44, XPO1, PEX16, LRP8, PPIP5K2, PDCD11, FBXO25, KCNN2, ZNF638, WDR12, CCNE2, IP6K2, PSMC1, EIF4E2, ICE2, MORF4L2, PYROXD1, RWDD1, NPIPB4, TOMM34, BTAF1, SETD2, PLCB4, MYEF2, GLG1, PRDM4, DNAJA1, IQGAP1, TXLNA, FRG1, DRC8, MAPK9, EIF2AK4, TCOF1, PSTPIP2, SSX2, SAP130, U2AF1, TARS3, POLR1F, PRKDC, OBI1, S100A13, PDCD6IP, TAF1A, GTF2A1, TMA7, PDCD2L, BRD2, CLK4, RUVBL1, STX2, SAMD1, IST1, BAIAP2L1, LAD1, MACO1, THRAP3, ZNF148, HSP90AA1, G2E3, RECQL, TOR1AIP1, MYO1B, UBTF, PWP1, ZFX, PPP2R5E, E2F3, PTBP2, TERF1, SNRPA1, DZIP1, DYNC2H1, GSPT1, GULP1, BRD7, UIMC1, FYTTD1, STMP1, NDUFV2, EIF4G1, SRSF10, MTIF2, SF3B2, ACAT1, BRPF1, MIA3, CEP126, MRPS9, PPP2R2D, MAP1B, GOPC, LYAR, ZNF302, GPATCH4, SPAG7, FOLH1, DNAH14, RIC8B, ZNF770, IK, NCAM2, BROX, FIP1L1, EGFR, SSB, PHF20L1, DHX16, TAOK1, ST7, DBI, FAM133B, ENAH, NCOA2, CWC22, CDK7, CCZ1B, ADSS2, ASTE1, CCDC127, HDLBP, HMGB1, APBB1, DCAF6, CCNT2, CEP170, ODF2L, ZNG1F, NFAT5, SLMAP, COA8, MNAT1, G3BP2, CCDC50, COPS2, NOL9, CAPN7, MPRIP, AURKA, RIMKLB, ST13, RBM17, HP1BP3, ATPAF1, HNRNPA1, CCDC66, FYCO1, SON, SPRTN, SMAP1, KANK1, USP9Y, HSPA8, CUL5, RSU1, ARID4B, PPP2R2A, UTP11, RBSN, GAPVD1, COPB2, LUZP2, CCP110, NR3C1, NF2, ATP5F1A, CHKA, NCOA4, PARP9, TRIP11, FABP5, TCEAL3, ERCC6L2, NOMO1, RBM42, SREK1IP1, UTP4, CCSAP, WAPL, LZIC, SEPTIN7, AGAP4, ZCCHC7, DGKD, MRPL22, CLK2, ADCY6, USP7, NCOA1, ARHGAP5, RABEP1, UTP25, QTRT2, GTF3C1, ACTR6, GRK4, RBM48, OSGEP, ADNP, ZZZ3, TRAPPC8, SLC39A10, GTF3C4, ACBD3, VRK1, H1-2, DHX9, KPNA5, CDCA8, SHLD2, RSL1D1, GALNT1, NBN, FOXJ3, PPP1R2, ANAPC5, CEBPZ, ZNF532, TBL3, VPS8, KMT2A, RALA, HEATR1, DDX21, SFMBT1, FAM193B, C21orf91, HNRNPUL1, UBE2E3

Column: NIHMS2052781-supplement-7.xlsx-22Rv1_CDS_790_QIV_genes-22Rv1_CDS_QIV_genes
Genes (787): RPL41, MRPS5, TTC19, TRIM56, TET2, PTPN11, NUP85, RBM26, GCFC2, SINHCAF, ACSM3, RPL22, MAGOHB, MAN1A2, ZNF33B, DOCK5, FNBP1L, IFT81, CPD, THAP1, CACNA2D1, INTS10, ZNG1B, KRAS, MIS18BP1, CCAR1, STXBP5, KIAA1671, GRK6, USP8, STAG2, PARP2, ESCO2, MYO18A, NRXN1, RNASEH2B, TNPO1, PKNOX1, LRRCC1, SERF2, POTEF, PPCS, RBM12B, ITGA2, SPEF2, LARP1B, ZNF839, DDX59, DHX40, PTPRB, IRF2, TMTC3, EFCAB14, SCML1, ZBED5, MTF2, RPS12, TFPI, GKAP1, PDE4D, ATG14, SLC16A3, POLE3, LMBRD2, HMGN5, BAG5, KLHL23, TLK1, BRIP1, NFYB, BZW2, CDC16, HDGFL2, IFNAR1, HMGB2, SNRNP27, SGO1, DHX8, CLTB, ALDH1L2, RPL36, NLN, STAU2, AP3S1, TFG, CAND1, ATP6V0A2, CYP20A1, HECTD1, NUP155, ATR, RPLP1, AP2B1, ZDHHC23, ZFY, UTP3, MYNN, ZNF620, MED19, B4GALT1, NDUFS6, RIPK1, QKI, BIRC6, DSG2, SNX9, CCDC9, IRF2BP2, RAD50, LRSAM1, SYTL2, OTUB1, ZBTB10, AKAP17A, MORF4L1, NUB1, NUFIP2, NOMO2, FNIP1, PROCA1, ADGRG6, EMC2, SLF1, MAP9, CLU, LIG3, RASA1, GEN1, LACTB, ETFA, TKT, EEA1, ATP1A1, ZFYVE16, THOC2, PHACTR2, RNF213, NDUFS5, MPDZ, BRCA2, ELF1, NUSAP1, ATP11C, SNRNP35, TPP2, PXMP2, EXOSC9, CDC42BPB, UTP14C, PDS5A, LLPH, ABRAXAS1, SCAF11, CD55, SRP72, PDIA4, TDP2, MRPS6, AKAP13, APPL2, SMC1A, DNAJC10, IPO5, CEP55, POLR3GL, CCDC28B, CHD6, RPLP2, FAM234A, EEF1B2, ASPM, SEPTIN11, ODR4, KIAA0040, MTCL3, LRRC49, RPS2, PPA2, CSNK2A3, UCHL5, PHLDB2, PLS3, TAF3, RPL34, OXR1, DOCK8, YBX1, DHX32, PHF6, REX1BD, ZNF569, DEPDC1B, VCP, LARP7, ANP32E, CDK13, SPATS2L, GALNT7, EED, HMGN1, AKAP9, PALB2, EXOC1, CDCA5, CD2AP, SYNE1, CCM2, KIF13B, PSMC3, JMJD1C, SNUPN, IL6ST, REST, RPL19, FTSJ3, STRN, HGF, LEMD3, YME1L1, ARL4A, THAP5, KIAA0232, CENPC, MPP3, AP1G1, CCDC28A, MXD3, CEP83, ATL1, NR2C1, MPLKIP, ZNF292, TMEM18, TRRAP, PSME3IP1, CEP152, NFE2L2, ATMIN, STK24, RPL18A, PEX1, SMC3, PAXIP1, GNL3L, TAF1D, DNAJC17, SP4, RPS13, MMAB, AIMP1, PRC1, TAF15, UFSP2, PEG10, CWC25, PHF21A, RBM10, EXOC3L1, SRRM1, ZFP90, RPL26L1, DOCK1, REV1, TMEM87A, PRR13, MAN2A1, RPL7A, COP1, RPS20, MRPS28, NHP2, OTUD4, ING5, PWWP2A, PSPC1, VPS35, STK17A, RRM1, UBE2K, SPATA13, C5orf24, LBR, NES, PALS1, LCA5, STMN1, LMAN1, TSG101, MAP3K2, DNAJB14, HNRNPA1L2, CD46, COL14A1, PLEKHA3, PPP2R3C, NOP16, ZSCAN32, KCTD20, PAICS, SPDL1, PRR14L, CENPB, PAFAH1B1, HAT1, DNAJC1, APPL1, DDX50, CARS1, EIF3M, RBL2, CPSF2, ZC3H11A, ANO6, RIBC2, FBXO38, VPS50, ATAD2, AFDN, NEFH, CLINT1, APAF1, ACAP2, SLC16A1, DTL, CCDC91, PSMC5, HOOK1, GARIN5A, RNASEL, TMEM165, FGD6, TMX4, SUCLA2, LSM12, SPCS3, NSMCE4A, RRBP1, TAF11, SLC12A2, HPF1, NUCB2, SLC38A10, CCDC125, SERBP1, AGPAT5, SLC30A9, POT1, TMEM161B, HIF1A, SLX4, SLC9B2, L3MBTL2, RAB8B, SRSF6, RANGAP1, SEC63, CARMIL1, PRIM1, HNRNPH2, MPZL1, RIF1, MBTD1, MRPS33, ZNF480, ELAPOR1, EBNA1BP2, DUT, CENPQ, RPL37A, CWC15, XRCC5, HDGF, NFXL1, PHTF2, GTF2F1, NHSL1, TBC1D15, TMEM60, TCF12, MEGF8, CCNL2, NSUN5, PPP2R2B, CFAP91, HSPA5, DDIAS, MAPK6, ZMYND8, MSANTD3, RPL7, BRPF3, UTP20, PCNT, SHPRH, NPM2, SUGT1, SOCS4, RBL1, BCAP29, CENATAC, PKIB, SCAPER, METTL1, ESCO1, HMGCL, USP53, UBR1, SLBP, POR, SELENOP, PHF3, HNRNPH1, CIP2A, KMT2E, SMARCA5, CFAP36, CSPP1, HAUS8, EIF5B, ALDH6A1, DEPDC1, CENPN, ECPAS, PNPLA8, PPP2R5C, LDHB, CCDC18, ARID1A, MDC1, WSB2, VPS4B, TMED2, SYNE2, TRIM44, CKLF, NAALADL2, HCN2, RSPRY1, RNF8, PPFIA2, MLLT10, RPS5, EHMT2, NUDT9, SPATS2, CARD8, RPS6KA5, NHLRC2, DNAJC3, NSD2, OSBP, EIF3D, PTPRK, BCLAF1, KCMF1, ZGRF1, PBLD, GSDMD, RPS25, VEGFA, NDUFS4, SP140L, KTN1, CUX1, TRMT11, THOC7, EIF3CL, ATP2B1, RPS23, DNAJC21, HNRNPR, HMGXB4, TRIM37, ZNF227, HEBP2, SESTD1, CHD9, FBXO11, ZC3H15, MLEC, ORC3, LONP2, FAM13A, GTPBP4, TBL1XR1, PIGS, LARS1, WWC2, FER, RBBP8, CBX5, CIT, MAP3K21, RPS8, ATIC, HCFC2, TES, FAM216A, ALPK1, RPL5, CEP89, UCHL3, CCDC191, UBXN4, ITPR2, CWC27, NUDT15, AGAP4, VRK2, CCDC14, COQ2, CCDC167, TRIM25, ROCK2, TCEANC2, RBM22, NCOA6, TIFA, RUFY3, MLH3, TARS1, SMARCC2, NUP107, MAP4K3, ATXN3, STAU1, PSME4, RPL37, DHRS4, RALGPS2, BOLA3, USO1, FBXO5, YWHAH, ATP1A3, ABI2, ZFP37, FAM171B, SELENOS, EXOSC8, CUL4A, COX20, NT5C3A, CCDC34, RSL24D1, CDK11B, NPHP3, USP46, IFT38, FKBP5, PPFIA1, SLC19A1, DMWD, ARHGEF5, JUN, ZNF701, NAA15, PTTG1, NIBAN1, ANLN, LAS1L, USP1, LIMCH1, GCC2, KNL1, ZNF248, LIN9, RPL12, TAF5, PLOD2, PRKAR2B, CENPK, TMCO1, RICTOR, KIF21A, ETS2, DNAJC8, PARP14, UBAC1, RPS17, SAFB2, DEK, CSNK1A1, SF1, PATJ, RPL4, MIPOL1, CETN2, STAT1, CCDC138, FEZ2, BUD31, TNIP2, TCTN1, ADI1, SRRT, ARL13B, EBAG9, RPL38, IFT57, MTRF1L, ZNF507, TNRC18, CEP70, DYRK1A, BRWD1, EIF5, CABIN1, EPS15, ZMAT1, MCM10, BUB1B, RAB11FIP2, USP34, MYO5C, RPS7, NUP88, PNPT1, METAP1, TACO1, WRN, INTS13, FIGNL1, CCDC88A, RAPGEF5, FERMT2, MTUS1, NKAP, PYM1, GDAP1, ERCC1, SAP30, FBXO34, GPATCH11, HSPB1, RBBP7, RPL18, ADAM9, SPAG9, STX17, UPF2, SKIL, DDIT3, RMI1, AAAS, CDC40, ZNG1E, NCBP3, BBX, MRPL19, MPC1, CYP51A1, NAA35, SETBP1, REEP3, ZNF337, PA2G4, ANAPC4, EXOC6, DAP, RPL23A, KIF23, MIER1, SNW1, RPL10A, CTNNAL1, MSH6, AASDH, RPL9, PDCD5, TSEN34, LPIN1, BUD13, FBXW7, CALM2, TMEM126B, ZNF791, GNPTAB, SCG3, CNTLN, PET117, LENG1, RPL14, SMARCA2, MPHOSPH8, FBL, ANKZF1, BCLAF3, RPF1, GDF11, CEP57L1, ARSJ, RNF10, SWAP70, OMA1, COPS6, PKD2, RPS6, DIXDC1, GTF3A, RPS11, TMEM97, VAPB, PSMD7, ICE1, GPANK1, KCTD3, IGF2BP3, NDUFB9, TAF1, TCEAL4, RCN1, ZNF33A, ZBED4, PDXDC1, SPG11, BRCA1, SDAD1, PRP4K, TMPO, DDX55, POLK, BAZ2A, ZC3H7A, NEDD1, HSP90B1, CEP78, AFF1, PARP4, LIN7B, EIF2S2, EPS8L1, HSD17B4, PICALM, RBPJ, RAD51AP1, ASXL1, ZC3H6, TTF2, UBA6, TPM1, CHORDC1, NONO, ICA1, PCDH7, TBC1D30, PIK3C3, METAP2, TAX1BP1, KATNA1, DTNBP1, E2F7, NDUFS1, SYT5, PLS1, TXLNG, PSME1, TTLL7, EHF, AXIN1, FBXO21, RPF2, NAPG, ZCCHC17, RTKN2, BCAP31, LSM14A, ZMYM2, MELK, EFR3A, NPAT, IARS2, CCPG1, APEX1, SMC4, TASOR, RASEF, RUFY1, DRAP1, RRP36, NARF, AP3B1, FAM111B, RAB4A, CKAP2, AFG2B, CADPS2
